Paper: PMC3888430
Gene lists read by software from the paper's tables and supplementary files (Rummagene). Names were converted to human gene symbols, whatever the organism studied; row order is not kept.

Column: pone.0085438.s005.docx-0-Gene
Caption: only Annexin 11 and the voltage-dependent calcium channel subunit CACNB1 are known sorcin interactors (**Table S1**)  Sorcin interactome based on ProtoArray experiments. (DOCX)  Click here for additional data file
Genes (202): FAM76B, PPP1R8, PRXL2A, SULT1B1, CAPRIN1, WIPF1, NEK7, RIT1, HOXB6, APEX2, GMDS, MAP2, LSM4, ZMYND11, CIMAP1D, CSNK2A2, HBS1L, GTPBP10, ENKUR, MAGEB4, CTTN, AHDC1, APEX1, RPL35, SH2D2A, UBE2S, XIAP, PHF20L1, SMIM11, SYTL2, SRSF5, ELOF1, PSMD4, FERMT3, COX6A2, IKBIP, AFF4, CTNND1, JHY, HMGN3, PHYH, PSMG1, CRIP2, CDK16, AKT2, ZNF239, NUP50, RND3, RGS3, CDK7, ASXL1, CSPP1, PCLO, EIF2A, SCYL1, SARNP, MAGEB1, SCEL, NSD2, TARP, PTPN7, TRAPPC2, GABARAPL1, EPB41L4A, STON1, GTSF1, PICALM, EIF1AX, LARP4, RBIS, CACNB1, AURKA, SGK2, UFD1, RNF4, ANKMY2, RALGPS1, TRUB1, SAP18, SLAIN2, EIF1AY, NELFA, TRIR, CSAG1, SNX9, CMAS, HMGN1, TCEAL2, ERI1, POMZP3, PSRC1, SRP19, NSRP1, GUCD1, SYK, TMA7, ZNF174, SUDS3, FAM107A, PRKRIP1, NOP16, MTG1, LYRM2, BMX, PRR15, MTHFD2, NCBP3, FGF13, C1orf116, LCE3D, CDC7, CIMIP4, MTFR2, TACO1, GPBP1L1, ODF2L, SMNDC1, TGIF2LX, HNRNPA1, PAPSS2, MAPKAPK3, ANXA11, RPL39L, TRIT1, AGFG1, AURKB, RAD51AP1, PCK2, AHI1, MRPL19, IVD, EHHADH, USP4, GCC1, LENG1, ETV5, VRK1, SMTNL2, RWDD2B, PUM3, MAPKAPK5, TIGD1, CPNE1, POU5F1, CFDP1, SMAGP, ABCF1, BAIAP2, AAMDC, C11orf52, DFFB, GABARAP, SHC3, KCNAB1, CHGB, UBXN10, RAB28, ADAP2, CWC15, FGF12, CSRP1, RIT2, DNAJC8, ALDH4A1, CASK, KCTD18, PPP1R14A, SPATS2, ATF6, PYROXD1, PADI4, ZFAND5, RPL22, MEF2D, RAB11A, PTRH2, TGM1, METAP2, KIAA0930, PLEKHO2, MORF4L1, ZMYND19, NOL7, LGALS2, UBE2B, LAMC1, CALU, CSNK2A1, FHL1, RTF1, PDAP1, SPATA20, GRB7, FKBP3, NECAP1, SVBP, DYNC2LI1, UBE2E2, PAK4, PTPN6, SF1, PLK1
